Paper: PMC3964845
Source: Rummagene, which extracts columns of genes from supplementary tables. Genes are given as human symbols even where the study used another organism, and not in the table's order.

Column: MI2014-476357.nxml--NCBI_symbols
Caption: the gene symbols given by NCBI (National Center for Biotechnology Information) is provided in **Table 1**  Names and symbols of human importins and exportinsKPNA2KPNA4KPNA3KPNA1KPNA5KPNA6KPNB1TNPO1IPO5IPO4IPO7IPO8IPO9IPO11TNPO3IPO13TNPO2XPO1XPO4XPO5XPO6XPO7XPOT
Genes (23): KPNB1, KPNA1, XPO6, XPO5, TNPO2, XPO4, KPNA4, XPO1, IPO7, KPNA3, XPOT, KPNA5, KPNA2, IPO9, TNPO1, XPO7, KPNA6, IPO13, IPO4, TNPO3, IPO8, IPO5, IPO11
